Source: Rummagene, which extracts columns of genes from supplementary tables. Genes are given as human symbols even where the study used another organism, and not in the table's order.

Genes (5): GABRG1 ANKK1 DRD4 GABRA2 DRD2
Column: v1.xml-Table_1-Gene

Paper: PMC3771493
